Paper: PMC7214408
Source: Rummagene, which extracts columns of genes from supplementary tables. Genes are given as human symbols even where the study used another organism, and not in the table's order.

Column: 41467_2020_16241_MOESM5_ESM.xlsx-Fig_5-Figure_5
Genes (68): HSP90AA1, ANXA4, KPNB1, TPI1, LDHA, RAP1B, AHCY, TCP1, THBS1, PDCD6IP, RAB14, FLNA, ENO1, GDI2, TKT, FASN, UBA1, YWHAZ, FLOT1, ITGA6, RAB8A, GAPDH, GNAI2, CCT5, MVP, CFL1, ATP1A1, STOM, SDCBP, PGK1, YWHAG, LDHB, PRDX1, YWHAQ, CD9, MSN, PKM, CLTC, TUBA1A, YWHAB, CLIC1, GNB2, CCT2, EHD4, ACLY, RAN, PFN1, RAC1, CCT3, CDC42, ALDOA, HSP90AB1, RAB5C, ACTB, ITGB1, RHOA, ANXA6, ANXA2, PPIA, TUBA1C, RAB7A, SLC3A2, MYH9, HSPA8, YWHAH, EZR, YWHAE, ANXA11

Column: 41467_2020_16241_MOESM5_ESM.xlsx-Sup_Fig_4-Supplementary_Figure_4
Genes (47): CFH, F11, C9, TFRC, AP2B1, CFI, EEA1, PDCD6IP, RAB11B, CHMP2A, CR1, C8A, RAB5C, ARAP1, ITGB2, SRC, ITGAM, CDC42, HSPA8, CFD, CAPZA1, KIF5B, EHD4, CLTA, RAB10, RUFY1, SH3KBP1, ARF6, AP2A1, F2, SNX5, VPS4B, CAPZB, ARPC3, RHOA, DNM2, SNX2, ITGAX, SERPINE1, AP2M1, ARRB2, ACAP2, ARF3, RAB8A, IGF2R, SNX6, ARPC1B

Column: 41467_2020_16241_MOESM5_ESM.xlsx-Proteomics_summary-Unnamed_75
Genes (1436): GRHPR, CHMP4A, XPO1, PPP3CA, FBP1, ATP5F1C, ATRN, HLA-A, SMAP2, VPS13C, GOT2, HPCAL1, ASL, RPL24, DNM2, ACTR2, STK4, CS, CNN2, ITPA, PSMB10, FERMT3, PSMF1, TLR2, CSNK2A1, KIAA0513, CAB39, APAF1, CLTC, HMGB2, USP14, APOC3, ITGA6, SERPINB12, RPS15, CPNE1, SDCBP, C4BPA, PSMB2, FTH1, APP, KRT15, HCFC1, NHERF1, PLOD1, UBA6, ITGAX, SERPINB2, MYO1F, BANF1, ITGA2B, CLU, LCP1, EEF1A1, MBNL1, PDE5A, NMT1, RPS3, KIF5B, UBA3, AHSG, CYB5R1, TUBG1, ARG1, RPL36, GSTK1, CYBB, RBMX, WIPF1, NAP1L4, GRB2, FNBP1, HNRNPH1, C6, ANP32E, AP1M1, PIP4K2A, ATP5PD, PDXK, AIFM1, CP, SNRPD1, EEF1B2, RPS27A, PSMG1, PPP2R1A, GAA, ETHE1, CNOT1, SLC25A3, ACADVL, SLC3A2, IGFALS, SLC44A1, MAP2K1, KBTBD11, MACROH2A1, GSTM1, TUBA1A, ITIH2, KYNU, CPNE3, SERPINB9, USP15, NADSYN1, GMPPB, MLKL, JUP, UBR4, TGFB1, RPA3, RAP1B, EPS15, DUSP23, DPYSL2, DSC1, ACTC1, CCT6A, PLRG1, RPS11, EPS15L1, RPL27A, TIMP1, EIF4A3, ORM1, CCT2, PPIA, RAB1B, PSMD4, TXNRD1, PGD, ATP5PB, CYFIP1, SMC1A, ARHGAP4, VWF, ACTR1B, HNRNPA3, YWHAZ, RPS4X, CRLF3, RPS3A, IDUA, DYNC1LI1, EFTUD2, FNTA, ARRB2, PAK2, U2AF2, RPL9, PADI4, PARK7, KRT5, TF, PCNP, RPL7A, ANXA6, RPS12, MTA2, APOM, ARFGEF1, DERA, CCDC47, VAPA, DARS1, RPL8, EIF4A2, APMAP, KRT4, ARL8B, UBA2, EIF3K, PLEKHO2, TOP1, FLNA, RPS25, ABHD14B, RAN, DYNLL1, CAD, CPN2, ZZEF1, PLD4, F11R, DCTN2, LTBP1, PSMC2, SH3KBP1, PTK2B, ATP6V1G1, HSP90AB1, RPL30, RPS7, RPL3, BCLAF1, TRA2B, TBCD, API5, LAMP2, PTPN6, ACADM, GSN, UBXN1, VPS26B, SKAP2, SEC24C, DDX39A, ATP6V1D, RPL35A, VPS29, ANXA4, ARRDC1, ATL3, VCL, RECQL, CLEC3B, SULT1A1, EIF2S3, QDPR, HBD, PTPN12, ETF1, TFRC, GPLD1, DTYMK, FAH, GCA, HSPH1, ANP32A, TLN1, P4HB, PSMA4, NUCLEOLIN, H1-10, CDC42, CAPZA2, FMNL1, RAB32, LBP, LRRC47, PPM1A, AHNAK, HSD17B4, SEC23A, PKM, H6PD, EIF2B1, PSMB9, PARVB, PSMD12, IARS1, ACLY, COTL1, IMPDH2, STRAP, IPO9, HRNR, TARDBP, KHDRBS1, LMAN2, PPM1G, VCAN, CANX, RAB2A, GMFG, CAPN2, IDH1, NME1-NME2, PSMB4, CORO1C, UBE2M, MAPKAPK3, SRSF7, RPL34, XRCC5, FCN1, EIF3D, KPNB1, C1R, CLIC1, FABP5, ALDH1A1, RAB11B, PRKAR2A, NPEPPS, ARF3, VRK1, SNX1, TXN, RPS13, ATP5F1B, SH3BP1, VAT1, MAPK1, GPD1L, DECR1, CLINT1, HSPD1, FARSA, RPS23, ITGAL, ABI1, PSMB7, CERT1, YARS1, HARS1, RUVBL1, PSMC1, SF3B1, DDB1, GET3, GYS1, THRAP3, CAPZB, SRP14, RPSA, DEK, TMPO, GPX1, KRT17, CAPG, FARSB, FHL1, KRT16, ACAA2, HNRNPK, SND1, AKR1A1, PRPF19, DDX6, COMMD2, CFP, DCXR, TOLLIP, SRSF2, VPS33A, RBM3, NID1, C8G, KPRP, DCPS, SNX27, CFH, CSK, CPSF6, NARS1, PAICS, EVI2B, COPE, PRCP, LANCL1, PECAM1, PELP1, RPS28, GNAI2, CPOX, PRKDC, DUSP3, TBXAS1, RPL27, CDA, RPL12, F9, USP5, RAB8A, CSTB, TRAPPC3, GM2A, GART, RAD23A, SUCLA2, TPM4, BUB3, COX7A2, RAP1GAP2, NONO, APOBR, TSPO, SSRP1, ATG3, EIF3F, PFDN5, DDX39B, HBB, ARPC2, KPNA4, DDX21, GSTO1, CD163, CORO1A, RPN1, CDK5, AP2M1, PF4, WDR1, ACAT1, CKAP4, SORL1, RPL29, LGALS1, CSTA, RAD50, EIF3H, PDS5B, DYNC1H1, SUN2, HP, DSG1, FASN, FCGR3A, RPS16, IQGAP2, EIF4E, CSDE1, CD48, CARS1, MANF, STIP1, SH3BGRL, PGM2, TGFBI, PLIN3, RHOG, ACO1, VDAC3, PGK1, BICD2, PPP1CC, COL1A1, KRT1, GIT2, ITGB2, TAGLN2, PPP1R7, ATP5PO, ARHGDIA, PIK3CD, CPN1, TUBA1C, SNRPA, GALK1, ANKRD44, HK1, RANGAP1, HSPA8, TXNDC5, PIK3AP1, FKBP5, PREP, IPO5, DDX42, TPM1, MDH2, IKBKG, IDH2, LOC102724971, EMILIN1, PREX1, HSPE1, LGALS3, TOM1, SNRPB, GIMAP4, BCHE, TRIM21, RPS6KA3, RPS14, RPS21, EIF4A1, PABPC1, CAPNS1, H2BC15, PSMA7, FGG, PSMA1, C1QA, DDX1, BLVRA, CCT8, RAP1GDS1, VAV1, RANBP1, RER1, SERPINB6, FEN1, ACTN4, CAND1, RAB5C, GSR, CACYBP, RPS5, OSTF1, ADSL, SLC25A6, VPS4B, EIF4G2, HNRNPUL1, EIF3A, RNH1, PPA1, RPS19, CAP1, PDLIM7, HMGB1, MSN, G3BP1, AIF1, HRG, PSMC4, AHCYL1, MMRN1, CNP, IMPDH1, TTR, RPS2, LYAR, ROCK2, CFHR5, COL1A2, PFDN1, ARPC1B, AGT, SLC2A14, GNA13, NNT, HNRNPA2B1, SERPINA3, DDX19B, CD5L, PYCARD, PPP2R2A, ERAP1, MX1, MPO, EIF3J, MCM7, NAIP, EIF3B, MAT2A, ACTR1A, LDHA, NADK, DAZAP1, GBP2, ZYX, ARF4, CCT7, FBLN1, NANS, ADK, BROX, COPS3, RPL22, MICAL1, NMI, MYL12A, PRPF6, PDCD10, HDGF, CDK5RAP3, ITGAM, PHGDH, HSP90B1, CASP3, GDI2, RPLP1, STK10, CRYZ, AARS1, BLOC1S5, CCDC22, MASP1, KRT77, NBEAL2, ECPAS, LGALS2, PRPS1, BLMH, PSMB1, PSMA2, AMBP, LMNB2, ADSS2, VPS4A, NCBP1, IGF2R, PROS1, EIF3L, PLCB2, CNPY3, DPP9, ALDH16A1, ANXA1, INF2, SAE1, CRKL, CCDC88B, PON1, ANXA2, VAMP8, PSMA3, PICALM, EIF2S1, ROCK1, THBS1, CTPS1, UBA7, KRT10, SNW1, ITIH1, SGSH, RCSD1, ANKFY1, TNPO1, C5, UBE2L3, AP1B1, APCS, COMMD10, HSPB1, EIF3C, F11, SERPING1, DAD1, ATP6V1B2, UGGT1, RP2, LYPLA1, ECHS1, IFI35, SNRNP200, PFAS, ANPEP, KARS1, RAC2, PSMD6, VPS16, BCCIP, APOA1, RPL15, DDX5, IL16, CSNK2B, RPS15A, PTX3, CALML5, CCT5, GMPS, PRKAR1A, PRTN3, RAB6A, LYN, F13A1, GNPDA1, HUWE1, PANK4, SERPINA5, SNX5, A2M, S100A11, TOR4A, ABCE1, CD109, TMED10, PSMC5, PLBD2, MDH1, NOP56, NPM1, TRIM28, NIBAN2, GNS, DPYD, GMPR2, MTREX, SERPIND1, MLEC, STAT1, ATP6V1F, ALDH4A1, NAPA, HNRNPD, ALAD, TUBB, PSPC1, VPS26A, PSMD13, PAFAH1B3, DHX15, DSTN, ERP44, EIF3E, H1-4, H1-2, TARS1, PRPF8, NEK9, CST3, ESYT1, PFDN2, EHD1, SERPINF2, TSN, GLUL, NIPSNAP3A, HEXA, KRT83, IFI30, USP9X, CCT4, YWHAE, OSGEP, ELAVL1, UAP1L1, ATP6V1A, YWHAH, HPX, AHSA1, SHMT1, SCPEP1, APEX1, RPL11, HAT1, SF3B3, SPTAN1, LSP1, ALDH9A1, PLD3, DNAJA2, PAFAH1B2, RAB8B, CCT3, HNRNPL, ESD, RPL26, AHCY, EIF3G, MCM4, PRDX3, AP1G1, CLTA, STMN1, HECTD3, CSE1L, KCTD12, RAB10, CAPZA1, PSMD11, ACTR3, SERPINA1, APOE, PRDX1, ALB, NCKAP1L, RNASE3, DNPEP, RAB27A, CSRP1, ACAP2, SNCA, PSMC6, PDIA4, KRT2, SET, RPL10, PCMT1, NAGK, RPL19, RTN4, STAT5B, PDCD6, PRDX6, UBA1, STX11, SEC24D, WDR44, PDIA3, FGB, HNRNPU, ANXA3, HK3, FLNB, PEPD, PNP, SRRT, SART3, SAA2-SAA4, DCTN3, SF3B2, MYL6, SNX18, HNRNPA0, CMPK1, RPL7, ATP5MF-PTCD1, LRPPRC, VIM, PSME3, HCK, IQGAP1, DSP, STAT2, EFEMP1, MAPRE1, ATG7, C8A, G6PD, PSMD5, EFHD2, PGLS, COPG2, KRT14, CAPN1, CTSG, LRBA, RPL28, GLIPR2, TXNL1, ARPC3, TUFM, PPM1F, CD44, MAPK14, IVD, TCP1, GMDS, ATP6V1C1, BIN2, KRT78, SELP, FH, F10, ICAM3, MYO1G, PTP4A1, SYNCRIP, PRDX2, DEF6, RUFY1, ATP1B3, ALDOA, STATH, HABP2, VCP, TRAPPC5, ARHGAP1, EMILIN2, PDLIM1, LRP1, CTSB, ARHGEF6, RUVBL2, AK2, PSMD8, RPN2, RNF213, DDX17, PSMD2, RTN3, PTPRC, CFHR1, BLVRB, RPL31, EIF3M, SERPINE1, PSMD7, HSPA5, NAAA, BZW1, NRAS, FGA, MAPK3, ELP3, FXR1, HK2, RALA, KNG1, PRDX5, RPL13, LTA4H, XRCC6, SHMT2, STAG2, HNRNPR, ELANE, EEF1D, GLRX, MPST, PCNA, CFHR2, FKBP15, RNASE2, FN1, STK24, COPA, TAF15, LYZ, S100A12, DHX9, DDOST, CCL5, ADD1, DYSF, NUMA1, APLP2, PSMD14, ARMC8, RPL23A, SH3GLB1, CFL1, SRSF6, REL, DOK2, UQCRC2, CPT1A, ACOT7, DOCK11, CHD4, PSME1, HEBP2, RAB3A, CAST, DYNC1I2, PABPN1, NAP1L1, UBE2K, FES, ANXA7, MT-CO2, HPR, COPS5, NAA15, ACAT2, APOB, TSNAX, PHB1, C4BPB, PPIB, TKT, ILF3, UBE2I, ITIH3, UPF1, DPP3, HNRNPF, ANP32B, MYO18A, MAN2B1, PACSIN2, VTN, NACA, MYH14, RPS8, PPP1CB, BID, ACTN1, COX6C, IST1, PRAM1, UQCRC1, UBE2N, GOT1, SNRPA1, PMM2, AP3B1, SUB1, ATP1A1, PFKL, C3, PRMT5, SRRM1, ERP29, COXFA4, TMEM33, PPID, HSPA4, S100A8, TPD52L2, RO60, METAP2, CTSZ, HPRT1, SLC25A11, SIGLEC9, ISOC1, HEXB, UQCRB, ARPC5, S100A6, COPS8, GP1BA, GLRX3, VDAC1, CORO1B, RPL10A, NUDT21, RPL4, SMCHD1, COPB1, GBP1, RPS20, CTSD, SEC31A, NPEPL1, DNAJC13, RSU1, SACM1L, PRDX4, SFPQ, ELMO1, HLA-DRB3, TRIM25, RAC1, CTSC, KTN1, PRKACA, TNPO3, RPS6KA1, IDE, RCC2, PTPRE, TALDO1, ALDOC, ST13, SNX6, SNRPE, MAT2B, PRKCD, SRSF1, TBCA, PPBP, SMC3, PLEC, FCN3, SLC25A5, TNFAIP2, HADHA, FKBP1A, SAR1A, RPL18A, RAB27B, COPS4, DCD, SEPTIN6, GANAB, TPP1, RBBP4, SRC, RIGI, HSP90AA1, DNAJC8, NAMPT, PA2G4, DYNLT1, HLA-DRB1, DOCK2, ANXA11, MCM3, H1-5, SERPINE2, IGLL5, NT5C2, GLB1, ARRB1, MYLK, ADAM10, AP2A1, OGFR, RPA1, CTSA, HEBP1, ILF2, NCF4, NSFL1C, DPP7, PAFAH1B1, SORT1, GP9, PDCD4, DES, KRT9, ACO2, CFI, ARCN1, CYRIB, TWF2, TOR1AIP1, LBR, F2, MBL2, GP5, COMMD3-BMI1, SRP72, NUDT16, TUBA4A, AP1G2, EPRS1, YWHAG, PAPSS1, EIF4H, USO1, EIF2A, HSPA9, MYOF, HP1BP3, PYGL, GNAQ, S100A4, C9, SORD, COPB2, MAP1S, PRSS57, SUPT16H, GNB1, RARS1, STOM, GLUD1, SMU1, ATP2A3, CDC37, TSPAN14, USP7, C7, DCTN4, VDAC2, WASF2, SERPINC1, CAT, MASP2, SNRPD2, ERLIN2, CR1, POLD1, COMP, C8B, GNB2, SNRPD3, SAMHD1, LIMS1, UROD, HLA-DRA, PLG, STAB1, TUBB4B, CD93, TES, QSOX1, STAT6, FTL, PARP1, ITGA4, NIBAN1, NPLOC4, SRSF3, XAB2, STXBP2, FLII, CNDP2, POLR2A, CCDC88A, SH3BGRL3, GC, APRT, CD14, GBE1, SERPINB1, CD47, AKR1B1, ALOX12, LMNA, EEA1, MAPRE2, MAN2C1, MTHFD1, ITGB3, LGALS3BP, PSMD3, APBB1IP, ATP5F1A, RPL14, STAT3, PTGS1, SEC23B, LAP3, SERPINB10, PGLYRP2, SERPINF1, NFKB1, HADHB, IFI16, BTK, RASSF2, KCNAB2, A1BG, CYB5R3, SYK, PFKP, C1QB, HPSE, TAOK3, ASAH1, SERPINA4, PSTPIP1, PDCD6IP, ECH1, GSS, NCF2, F12, FLOT1, GYG1, ATIC, NOP58, HINT1, COX4I1, COPG1, SHOC2, POLR2B, C1QC, HLA-C, HNRNPH3, GUSB, RDX, NSF, HCLS1, SNX2, PAK1, AP1S2, ECHDC1, YWHAQ, AKR7A2, WAS, RABGGTA, RPS18, SEC23IP, MTAP, EIF5, HYOU1, LRRC59, PRKCSH, FGL2, TPP2, RPL5, SNX3, SDHA, HNRNPH2, RNPEP, ELMO2, SCFD1, LTF, DOCK8, S100A9, SRRM2, AMPD2, LARS1, IMPA2, RAB14, ETFA, NIF3L1, COPS6, MYH9, H2AZ1, PRMT1, PUF60, ARF6, IRF2BP2, ANXA5, LPA, STRBP, AGFG1, IPO7, RPL6, ETFB, APOH, HDAC1, RPS10, PRPS2, ME2, STX7, APOC1, PPP1CA, PLCG2, GSTP1, MST1, XPNPEP1, ALDH2, SERPINB3, PLBD1, PADI2, TGM3, RHOA, KRT6A, ARL6IP5, PDIA6, DKC1, EIF3I, AZU1, DCTN1, ITIH4, RPLP2, TPM3, CES1, SKIC3, LOXL3, SCP2, RPS6, AP2B1, TRMT112, FKBP3, HNRNPA1, INPP5D, EHD3, ATXN10, SEPTIN9, RENBP, CALR, PARP4, TPT1, C1QBP, HSD17B12, ATP6V1H, PARVG, CPVL, ADH5, SERPINB8, GABARAP, SNRNP70, EML4, ACTBL2, RPL35, CTSS, DDX46, CA2, DBNL, ARHGDIB, ITGB1, LCP2, APPL1, RPS24, CTSH, SSBP1, RPS9, CUL2, SEPHS1, SSB, COPS2, ATP6V1E1, PSMA5, RAD23B, YWHAB, ENO1, PKP1, PCBP1, CDV3, C1S, GDI1, PSMB8, GMPPA, RAB3GAP2, EEF1E1, TBCB, ACTB, PLEK, CYRIA, CFD, RSL1D1, TTLL12, GFPT1, CD36, CASP1, HS1BP3, GMIP, ADISSP, S100A7, ERH, ECI1, APOL1, DLD, VPS35, EWSR1, AIP, PFDN6, PYGB, TMOD3, RAB7A, APOA4, PFN1, EEF2, PGM1, TPI1, EEF1G, FBL, PHB2, VASP, ARAP1, MTDH, WARS1, FSCN1, EXOSC4, PSMD1, LDHB, GGH, SMARCA5, MOB1B, H2BC17, SUCLG1, LMNB1, OXSR1, SF3A1, GAPDH, TUBB1, PCBP2, XPO7, UNC13D, PSMB3, UGP2, XRN2, PEBP1, NUDC, ZC3HAV1, MNDA, PIK3R1, EHD4, DNM1L, COL6A1, RALY, RPLP0, SRP68, CPPED1, LOC100507703, MAGT1, F13B, HNRNPUL2, SASH3, THEMIS2, PPA2
